Gene lists read by software from the paper's tables and supplementary files (Rummagene). Names were converted to human gene symbols, whatever the organism studied; row order is not kept.

Genes (8): AKT1, CCND1, EGF, FOS, MMP2, MYC, PTEN, TGFB1
Column: medi-103-e39921.nxml-Table_2-Target

Paper: PMC11479521
